Gene lists read by software from the paper's tables and supplementary files (Rummagene). Names were converted to human gene symbols, whatever the organism studied; row order is not kept.

Genes (12): ADGRV1, FOXD2, FST, KRT74, LMBRD1, MPPED2, NBPF1, POLI, PRAM1, PRDM11, RPL3, RRN3
Column: 41416_2024_2881_MOESM1_ESM.pdf-214-FAT4

Genes (12): FAM13C, FRAS1, H3-5, HIP1, JMJD1C, KIF4B, LTF, SIRT4, SPAG17, WASHC1, ZBTB17, ZNF260
Column: 41416_2024_2881_MOESM1_ESM.pdf-215-SCUBE1

Genes (10): ANKRD34B, ANKS4B, ATP9A, NBPF12, OR2T1, PDPR, RPL13A, SMOC2, THSD4, ZNF717
Column: 41416_2024_2881_MOESM1_ESM.pdf-216-MUC19

Genes (11): ADGRD1, CEACAM16, CHD1, CHIA, DDHD1, DNAH17, EPPK1, FAM78B, FAT1, FNDC3A, HECW2
Column: 41416_2024_2881_MOESM1_ESM.pdf-217-CCT8L2

Genes (12): MMRN1, MROH2A, MUC2, MYH8, NBPF1, OLFML2B, PPP1R9A, RANBP9, RUNX1T1, SCFD2, SLC28A3, VWA3A
Column: 41416_2024_2881_MOESM1_ESM.pdf-218-IL1RAPL2

Genes (11): ACAN, ANKRD34C, ANKRD62, APC2, ARMC9, ASAP3, AUTS2, B3GALNT1, BTBD8, NBPF1, VCX
Column: 41416_2024_2881_MOESM1_ESM.pdf-219-ZNF285

Genes (10): CDC42EP1, CFAP45, CNTN3, COL24A1, COL4A4, CSMD1, DUOX1, DUOX2, EEF1A1, EIF4A1
Column: 41416_2024_2881_MOESM1_ESM.pdf-221-CD320

Genes (12): FMNL3, FOLR2, GBX1, GPAT2, HBB, HEYL, HLA-DOB, HTR3C, IZUMO3, KCNQ3, KLRC1, LRRC74B
Column: 41416_2024_2881_MOESM1_ESM.pdf-222-FBXO7

Genes (12): MSTN, MYH10, MYH15, NAALADL2, NBAS, NBEA, NEK9, NHLH2, NLRP1, NRG3, NTF3, OR2T5
Column: 41416_2024_2881_MOESM1_ESM.pdf-223-MSS51

Genes (10): DDI2, PADI3, PIK3R4, PLA2G4F, PLEKHH2, PPP6R1, PRKCG, RIMBP2, RNF8, RPL10
Column: 41416_2024_2881_MOESM1_ESM.pdf-225-P4HA3

Genes (10): SEMG1, SLC25A21, SLC25A41, SV2A, SZT2, TAS2R1, TBC1D8, TBL3, TENM4, TESK2
Column: 41416_2024_2881_MOESM1_ESM.pdf-227-SEMA4B

Genes (11): ABCC8, ADGRL4, AGBL4, ALDH5A1, ALMS1, ANO2, YY1AP1, ZMYM3, ZNF335, ZNF831, ZNF837
Column: 41416_2024_2881_MOESM1_ESM.pdf-228-TLR4

Genes (12): ARHGEF26, ARIH1, ATP7B, BIRC2, CCNB3, CEACAM18, CLRN1, CMAS, COL19A1, CPNE8, CPXM2, CTTNBP2
Column: 41416_2024_2881_MOESM1_ESM.pdf-229-APRT

Genes (8): DIPK1B, EPHA7, FBN3, FGFR4, FREM3, GABRR1, GFRAL, GMNC
Column: 41416_2024_2881_MOESM1_ESM.pdf-232-DTHD1

Genes (10): ELAPOR2, IFIT2, KIF5A, KIT, KLHL40, KRT1, LCN10, MID1, MSANTD1, MTCH2
Column: 41416_2024_2881_MOESM1_ESM.pdf-234-HMCN1

Genes (12): MUC22, NCOA6, NEB, NEUROD4, NLRP7, NUP210L, OR6F1, PCDHA11, PDE3B, PKHD1, PKLR, PLEKHN1
Column: 41416_2024_2881_MOESM1_ESM.pdf-235-MTMR2

Genes (12): POFUT2, PPIL4, PTPRZ1, RBBP8, RNF17, RYR2, SLC17A6, SLC44A5, SLC4A7, SLC7A2, SLITRK3, SRPK3
Column: 41416_2024_2881_MOESM1_ESM.pdf-236-PML

Genes (9): TSPAN8, UNC80, VSIG1, WARS1, WDR64, ZNF275, ZNF331, ZNF530, ZNF711
Column: 41416_2024_2881_MOESM1_ESM.pdf-238-TP53

Genes (11): AK2, CHSY3, DNAH8, FBXO38, KIF2B, MUC3A, NUBP2, PPM1H, PRDM1, UGT3A1, ZNF717
Column: 41416_2024_2881_MOESM1_ESM.pdf-239---_5

Genes (11): CCDC158, CNTNAP3, DCLK1, DYNC1LI2, H3C4, HHIPL1, KIDINS220, KIR3DL1, MGAT5B, SEMA3A, SPATA31F1
Column: 41416_2024_2881_MOESM1_ESM.pdf-240-RBM19

Genes (10): CNTNAP3, FCGR3A, MAP7D3, MUC16, PABPC3, PPP1R9A, RASGEF1B, SYT17, TENM4, TTN
Column: 41416_2024_2881_MOESM1_ESM.pdf-242-NLGN1

Genes (11): ABCA8, AGAP1, ANKRD13D, GOLGA6L10, HLA-C, MAGEC1, MTCH2, NBPF1, OR2L3, RGPD4, SULT1A2
Column: 41416_2024_2881_MOESM1_ESM.pdf-243-THSD7B

Genes (7): GOLGA6L10, MUC12, MUC16, MUC3A, MUC6, MYO15A, SIRAL2
Column: 41416_2024_2881_MOESM1_ESM.pdf-246-CSPG4

Genes (12): NBPF15, NBPF9, NPIPA1, NPIPB11, NPIPB7, OR2L3, PRAMEF20, PRB3, PROM1, RGPD4, SDHA, SIGLECL1
Column: 41416_2024_2881_MOESM1_ESM.pdf-247-NBPF1

Genes (10): ZNF117, ZNF208, ZNF30, ZNF430, ZNF48, ZNF492, ZNF595, ZNF626, ZNF676, ZNF681
Column: 41416_2024_2881_MOESM1_ESM.pdf-249-ZNF100

Genes (12): FAT4, ZNF724, ZNF727, ZNF729, ZNF730, ZNF732, ZNF761, ZNF765, ZNF780A, ZNF83, ZNF850, ZNF91
Column: 41416_2024_2881_MOESM1_ESM.pdf-250-ZNF708

Genes (12): IFT172, KRTAP10-2, LAMA4, MOCOS, MTCH2, MUC3A, PNPO, RUNX1T1, SCN4A, SLC6A5, ST3GAL6, TTN
Column: 41416_2024_2881_MOESM1_ESM.pdf-251-FMN2

Genes (8): ADAM28, MUC16, NBPF1, NPIPA1, OR2L3, PABPC3, RPL10, TRIM11
Column: 41416_2024_2881_MOESM1_ESM.pdf-254-GYPB

Genes (6): ENTPD5, FBN2, GPR152, KRT18, LRP1B, MECOM
Column: 41416_2024_2881_MOESM1_ESM.pdf-258-EDA2R

Genes (10): ANKRD36C, POLR2A, PPEF2, RBBP8, RNF113B, SHC1, SHROOM3, TAB3, TMCO4, WDFY3
Column: 41416_2024_2881_MOESM1_ESM.pdf-260-OPRM1

Genes (11): AANAT, ABCF1, CHRDL2, LRRTM4, MUC16, NBPF1, NBPF26, NPIPA1, OR2L3, PABPC3, ZNF717
Column: 41416_2024_2881_MOESM1_ESM.pdf-261-GOLGA6L6

Genes (12): CECR2, CLEC4F, COL4A1, MKNK1, NRK, PRLR, SHANK2, SNX5, TMEM89, UBR1, WEE2, ZNF717
Column: 41416_2024_2881_MOESM1_ESM.pdf-262-MAGI3

Genes (7): AANAT, ABCA1, ABCA10, OR5A2, PVALEF, RCCD1, STAG2
Column: 41416_2024_2881_MOESM1_ESM.pdf-265-NECTIN3

Genes (8): ABCC11, ABCC3, ABCG5, ABHD12, ABI3BP, ACADS, ACCS, ACER1
Column: 41416_2024_2881_MOESM1_ESM.pdf-268-ABCB8

Genes (8): ACR, ACTL7A, ACTN3, ADAD2, ADAM21, ADAM22, ADAM33, ADAMTS15
Column: 41416_2024_2881_MOESM1_ESM.pdf-270-ACPT

Genes (7): ADCY9, ADRB1, AFF3, AFP, AHNAK2, AHRR, CRYBG2
Column: 41416_2024_2881_MOESM1_ESM.pdf-272-ADCK2

Genes (9): AKNAD1, AKR1C3, ALCAM, ALDH1A2, ALDH7A1, ALG8, ALMS1, ALPK1, ALPK2
Column: 41416_2024_2881_MOESM1_ESM.pdf-274-AKAP6

Genes (12): AMH, AMTN, ANKDD1A, ANKFN1, ANKLE1, ANKMY1, ANKRD30A, ANKRD44, ANKRD53, ANKRD55, ANKS4B, JAML
Column: 41416_2024_2881_MOESM1_ESM.pdf-275-AMACR

Genes (7): APOB, APOBEC3H, APOH, APOL4, APOL5, APPL1, AQP12B
Column: 41416_2024_2881_MOESM1_ESM.pdf-277-APLF

Genes (5): ARFGAP2, ARHGAP17, ARHGAP25, ARHGAP27, ARHGAP8
Column: 41416_2024_2881_MOESM1_ESM.pdf-278-AQPEP

Genes (11): ATP2A3, ATP5PB, ATP6V1B1, ATP7B, ATP8B3, ATRX, ATXN2L, ATXN7L1, AUNIP, AVEN, AVPR1B
Column: 41416_2024_2881_MOESM1_ESM.pdf-285-ATP13A2

Genes (9): B3GNT4, BACH2, BAG6, BAHCC1, BANP, BARD1, BARX2, BATF3, BCAM
Column: 41416_2024_2881_MOESM1_ESM.pdf-286-AX746944

Genes (10): BDKRB2, BEST1, BIRC5, BIVM-ERCC5, BMP2, BMP2K, BPIFB2, BPIFB3, BPIFB4, BPIFC
Column: 41416_2024_2881_MOESM1_ESM.pdf-288-BCO2

Genes (9): ACTMAP, BTC, BTNL3, BTNL8, C10orf71, C12orf60, C12orf71, C19orf53, PRMT2IP
Column: 41416_2024_2881_MOESM1_ESM.pdf-290-BTBD17

Genes (9): C1GALT1C1, C1QL2, C20orf96, C4orf36, C6orf132, C6orf15, C8A, SPATA31H1, SPMIP2
Column: 41416_2024_2881_MOESM1_ESM.pdf-291-C19orf71

Genes (9): C9orf50, CACNA1B, CACNA1H, CACNA1I, CAMKK2, CAPN1, CAPN8, CARD10, CARD14
Column: 41416_2024_2881_MOESM1_ESM.pdf-292-C8orf48

Genes (10): CATSPERG, CCDC102B, CCDC116, CCDC122, CCDC13, CCDC137, CCDC148, CCDC154, DRC12, TEKTL1
Column: 41416_2024_2881_MOESM1_ESM.pdf-294-CASP5

Genes (12): BICDL2, CCDC170, CCDC171, CCDC180, CCDC66, CCDC73, CCDC74A, CCDC78, CCDC85A, CCDC88B, CFAP210, LRTM3
Column: 41416_2024_2881_MOESM1_ESM.pdf-295-CCDC166

Genes (10): CCDC93, CCER2, CCL17, CD177, CD1B, CD2BP2, CD300E, CD300LF, CD33, CD6
Column: 41416_2024_2881_MOESM1_ESM.pdf-297-CCDC92

Genes (10): CDC42EP1, CDCA2, CDH11, CDH15, CDHR3, CDK5RAP3, CDKAL1, CDKN1B, CDYL, CEACAM16
Column: 41416_2024_2881_MOESM1_ESM.pdf-299-CDA

Genes (12): ADA2, CEACAM6, CEBPE, CEBPZ, CELA2B, CENPF, CEP128, CEP131, CEP164, CEP192, CEP55, CEP83
Column: 41416_2024_2881_MOESM1_ESM.pdf-300-CEACAM20

Genes (12): CERKL, CERS4, CFHR2, CHCHD6, CHD1L, CHD9, CHIA, CHID1, CHL1, CHST5, CHSY1, CIITA
Column: 41416_2024_2881_MOESM1_ESM.pdf-301-CEP89

Genes (10): CLDN5, CLDN6, CLEC2D, CLEC3B, CLEC4F, CLHC1, CLIP4, CLNK, CMSS1, CMTR2
Column: 41416_2024_2881_MOESM1_ESM.pdf-302-CKAP4

Genes (10): CNTN5, CNTNAP2, CNTNAP3B, COBLL1, COG6, COL11A1, COL11A2, COL15A1, COL21A1, COL26A1
Column: 41416_2024_2881_MOESM1_ESM.pdf-304-CNOT10

Genes (11): COL4A3, COL5A1, COL5A3, COL6A3, COL6A5, COLGALT2, COMMD2, CPAMD8, CPEB3, CPNE9, CPPED1
Column: 41416_2024_2881_MOESM1_ESM.pdf-305-COL27A1

Genes (12): CPVL, CR1, CR1L, CR2, CRIP1, CRMP1, CRNKL1, CRTAC1, CRTC1, CRYAB, CRYBA2, CRYZL1
Column: 41416_2024_2881_MOESM1_ESM.pdf-306-CPQ

Genes (11): CSMD1, CSMD2, CSNK2B, CSPG4, CSPP1, CSTL1, CTAG2, CTAGE1, CTAGE9, CTBS, CTNNAL1
Column: 41416_2024_2881_MOESM1_ESM.pdf-307-CSGALNACT2

Genes (11): CTSA, CTSS, CTU2, CUL7, CUTA, CWC22, CWC25, CYP1B1, CYP4F3, CYP4F8, DIPK2B
Column: 41416_2024_2881_MOESM1_ESM.pdf-308-CTNS

Genes (8): DBI, DCAF6, DCHS1, DCHS2, DCLRE1C, DDHD1, DDX20, DDX55
Column: 41416_2024_2881_MOESM1_ESM.pdf-310-DBH

Genes (12): DEFB104A, DEFB127, DENND1B, DENND5B, DEPTOR, DGCR8, DGKE, DGKG, DHDDS, DHFR, DHRS12, DIDO1
Column: 41416_2024_2881_MOESM1_ESM.pdf-311-DDX60

Genes (10): DISP2, DKKL1, DLL3, DLX4, DMD, DNAH1, DNAH10, DNAH12, DNAH14, DNAH5
Column: 41416_2024_2881_MOESM1_ESM.pdf-313-DISC1

Genes (10): DNAJC30, DNHD1, DNM1L, DOCK10, DOCK8, DOK3, DOP1A, DPAGT1, DPH1, MUCL3
Column: 41416_2024_2881_MOESM1_ESM.pdf-315-DNAI1

Genes (9): DPY19L2, DSG2, DST, DUSP15, DUSP29, DYTN, DZIP1L, EBLN1, ECI2
Column: 41416_2024_2881_MOESM1_ESM.pdf-316-DPP10

Genes (10): ADGRE1, EML3, EN2, ENGASE, ENPP4, ENPP5, EPCAM, EPG5, EPHA7, EPHB4
Column: 41416_2024_2881_MOESM1_ESM.pdf-321-EMILIN3

Genes (12): EVC2, EVI5, EXOC3L4, F13A1, F5, FABP3, FAM149A, FAM151A, FAM161A, FHIP1A, FHIP2B, SAXO2
Column: 41416_2024_2881_MOESM1_ESM.pdf-327-ETFA

Genes (11): CALHM5, CALHM6, FAM162B, FAM167A, FAM170A, FAM184B, FAM185A, FAM217A, FAM24B, TASOR2, TOGARAM2
Column: 41416_2024_2881_MOESM1_ESM.pdf-328-FAM161B

Genes (12): FAM47C, FAM47E, FAM86B2, FANCA, FANK1, FARP1, FASTKD5, FAT1, FAT2, IQANK1, TENT5A, TENT5D
Column: 41416_2024_2881_MOESM1_ESM.pdf-329-FAM35A

Genes (5): FBXO39, FBXO46, FBXO7, FBXW10, FCHO2
Column: 41416_2024_2881_MOESM1_ESM.pdf-332-FBXO36

Genes (11): FCRL2, FDFT1, FER, FFAR1, FGA, FGD2, FGF21, FGF23, FGFBP3, FGFR4, FGFRL1
Column: 41416_2024_2881_MOESM1_ESM.pdf-333-FCN2

Genes (10): FHAD1, FIBP, FIG4, FITM2, FLG2, FLT4, FMO2, FNBP4, FNDC3A, FNDC7
Column: 41416_2024_2881_MOESM1_ESM.pdf-334-FGL1

Genes (9): FOXD4, FOXL1, FOXN1, FRAS1, FREM2, FRK, FRMD1, FRY, FSCB
Column: 41416_2024_2881_MOESM1_ESM.pdf-336-FOXC2

Genes (8): FSIP2, FTCD, FUT3, FUT8, FYCO1, FZD6, GAA, GABRQ
Column: 41416_2024_2881_MOESM1_ESM.pdf-338-FSIP1

Genes (12): GAGE12J, GALC, GALNTL5, GANC, GAS2L2, GBP4, GBP7, GDF15, GDF3, GDPD4, GEMIN4, GIPR
Column: 41416_2024_2881_MOESM1_ESM.pdf-339-GABRR1

Genes (12): GLCE, GLIS2, GLIS3, GLS, GLS2, GLUD2, GNA14, GOLGA1, GOLGA4, GOLGA8B, GOLGA8K, GOLGA8S
Column: 41416_2024_2881_MOESM1_ESM.pdf-340-GJA4

Genes (9): ADGRF5, ADGRG7, GPC1, GPN1, GPR101, GPR157, GPR158, GPR19, GPR37L1
Column: 41416_2024_2881_MOESM1_ESM.pdf-342-GPAM

Genes (10): GRAMD1A, GRIK1, GRM1, GRPEL1, GRWD1, GSDMA, GSDMC, GSPT1, GSTM3, HASPIN
Column: 41416_2024_2881_MOESM1_ESM.pdf-344-GPSM2

Genes (6): GUCA1C, GZF1, GZMB, H1-7, H2BW2, HAP1
Column: 41416_2024_2881_MOESM1_ESM.pdf-346-GTF3C4

Genes (12): HBS1L, HDAC10, HEATR1, HEATR6, HELQ, HELT, HELZ2, HERC3, HEXD, HHLA1, HHLA2, HINFP
Column: 41416_2024_2881_MOESM1_ESM.pdf-347-HAUS6

Genes (12): HFE, HIVEP1, HIVEP3, HLA-A, HLA-B, HLA-DQB1, HLA-DRB1, HLA-DRB5, HLA-G, HMCN1, HMGB1, HNRNPCL2
Column: 41416_2024_2881_MOESM1_ESM.pdf-348-HIST1H1T

Genes (10): HPS4, HR, HRH4, HRNR, HS6ST3, HSD17B12, HSD17B7, HSD3B1, HSD3B7, HSPA14
Column: 41416_2024_2881_MOESM1_ESM.pdf-350-HOXD11

Genes (10): HYAL2, HYI, ICAM3, ID1, IDUA, IER5, IFI16, IFNL1, IGFL1, IGSF10
Column: 41416_2024_2881_MOESM1_ESM.pdf-352-HTR3B

Genes (12): ELP1, IGSF22, IGSF5, IGSF9B, IL17REL, IL23R, IL2RB, IL33R, IL34, IL6ST, INHBB, INO80D
Column: 41416_2024_2881_MOESM1_ESM.pdf-353-IGSF11

Genes (12): JADE2, JAG2, KANK2, KAZN, KBTBD12, KCNA7, KCNG4, KCNH3, KCNJ13, KCNJ18, KCNK10, KCNK6
Column: 41416_2024_2881_MOESM1_ESM.pdf-358-ITSN2

Genes (8): BLTP2, KDM7A, KDR, KHDC3L, KIAA1210, KIAA1328, KIAA1549, NHSL3
Column: 41416_2024_2881_MOESM1_ESM.pdf-361-KDM4D

Genes (12): IQCN, KIAA1671, KIF14, KIF15, KIF19, KIF20B, KIF4A, KIR2DL1, KIR3DL1, KIR3DL2, KIR3DL3, KL
Column: 41416_2024_2881_MOESM1_ESM.pdf-362-KIAA1614

Genes (10): KLHL33, KLHL6, KLK10, KNCN, KNG1, KPRP, KRI1, KRT15, KRT27, KRT3
Column: 41416_2024_2881_MOESM1_ESM.pdf-364-KLHL29

Genes (12): KRT6C, KRT71, KRT72, KRT78, KRT79, KRT81, KRTAP1-3, KRTAP10-2, KRTAP10-3, KRTAP10-5, KRTAP10-6, KRTAP10-7
Column: 41416_2024_2881_MOESM1_ESM.pdf-365-KRT32

Genes (11): KRTAP15-1, KRTAP19-4, KRTAP19-6, KRTAP4-11, KRTAP4-5, KRTAP4-7, KRTAP4-9, KRTAP5-3, KRTAP5-7, KRTAP5-9, KXD1
Column: 41416_2024_2881_MOESM1_ESM.pdf-366-KRTAP13-4

Genes (10): LAMB3, LAMC3, LASP1, LCE1C, LCE1E, LCE1F, LCE5A, LCMT2, LCNL1, LCP1
Column: 41416_2024_2881_MOESM1_ESM.pdf-368-LAMA2

Genes (6): LGI2, LGR6, LHX4, LILRA6, LILRB1, LIMK2
Column: 41416_2024_2881_MOESM1_ESM.pdf-372-LGALS8-AS1

Genes (12): LRRC8C, LRRN2, LRRN4, LRRTM1, LRTM2, LTBP2, LTN1, LYL1, MACROD2, MAGEA1, MAGEA4, MAGEA6
Column: 41416_2024_2881_MOESM1_ESM.pdf-378-LRRC49

Genes (11): MAGEC1, MALRD1, MAN2A2, MANEA, MAP1A, MAP4, MAP6, MAP7, MAP7D2, MAP7D3, MAPK12
Column: 41416_2024_2881_MOESM1_ESM.pdf-379-MAGEB10

Genes (12): MARCHF2, MARCHF7, MARCHF8, MARVELD3, MAST2, MBL2, MBLAC1, MBLAC2, MCCD1, MCF2L2, MCMDC2, MCPH1
Column: 41416_2024_2881_MOESM1_ESM.pdf-380-MAPT

Genes (7): CSKMT, MEIS1, MESP1, MGAM, MGAT5B, MGMT, MGP
Column: 41416_2024_2881_MOESM1_ESM.pdf-383-MEIG1

Genes (11): MIIP, MKI67, MKNK2, MLH3, MLXIP, MMAA, MMEL1, MMP10, MMP17, MMP7, MMRN1
Column: 41416_2024_2881_MOESM1_ESM.pdf-384-MICA

Genes (8): MRO, MROH1, MROH2A, MROH5, MROH7, MROH8, MRPL21, MRS2
Column: 41416_2024_2881_MOESM1_ESM.pdf-387-MRGPRG-AS1

Genes (12): MS4A15, MS4A4A, MS4A6A, MSH2, MSH6, MSL3B, MTCL1, MTHFSD, MTMR11, MTRF1L, MTTP, MTUS1
Column: 41416_2024_2881_MOESM1_ESM.pdf-388-MRVI1

Genes (11): MUC16, MUC17, MUC19, MUC2, MUC20, MUC22, MUC4, MUC5B, MUSK, MYADML2, MYBL1
Column: 41416_2024_2881_MOESM1_ESM.pdf-389-MUC12

Genes (12): HEMK2, MYH8, MYO18B, MYO7B, MYO9B, MYOD1, MYOF, MYOM1, MYOM3, MZT2A, N4BP2L2, NAA60
Column: 41416_2024_2881_MOESM1_ESM.pdf-390-MYBPC2

Genes (12): NANOG, NAPRT, NBEAL2, NBPF1, NBPF11, NBPF20, NCAPG, NCF1, NCKAP5, NDOR1, NDUFA11, NDUFAF1
Column: 41416_2024_2881_MOESM1_ESM.pdf-391-NALCN

Genes (12): NOTCH4, NPAP1, NPAS3, NPAT, NPR1, NPVF, NRAP, NRBP2, NRROS, NSL1, NT5E, NTF4
Column: 41416_2024_2881_MOESM1_ESM.pdf-400-NOTCH1

Genes (10): NUDT18, NUF2, NUGGC, NUP133, NUP160, NUTM2D, NUTM2F, NXPE2, NXPE4, OAS3
Column: 41416_2024_2881_MOESM1_ESM.pdf-402-NTRK1

Genes (10): OLFML2B, OLR1, OPA1, OPN4, OR10C1, OR10J1, OR11G2, OR11H1, OR12D2, OR13C2
Column: 41416_2024_2881_MOESM1_ESM.pdf-404-OFD1

Genes (11): OR13G1, OR13J1, OR1A1, OR1N1, OR2B11, OR2D3, OR2K2, OR2M7, OR2T1, OR2T12, OR2T27
Column: 41416_2024_2881_MOESM1_ESM.pdf-405-OR13C5

Genes (12): OR2T6, OR3A3, OR4A16, OR4C16, OR4C46, OR4C6, OR4D1, OR4E2, OR4K17, OR4P4, OR4Q3, OR51A2
Column: 41416_2024_2881_MOESM1_ESM.pdf-406-OR2T4

Genes (12): OR51B5, OR51G1, OR51I2, OR52A5, OR52B4, OR52B6, OR52E2, OR52E4, OR52E6, OR52H1, OR52J3, OR52N1
Column: 41416_2024_2881_MOESM1_ESM.pdf-407-OR51A7

Genes (10): OR56A5, OR5AC2, OR5AK2, OR5AP2, OR5AR1, OR5H1, OR5H2, OR5I1, OR5M1, OR5M3
Column: 41416_2024_2881_MOESM1_ESM.pdf-408-OR52N4

Genes (11): OR5T1, OR6C68, OR6C70, OR6K6, OR6M1, OR7A10, OR7C1, OR8B4, OR8H1, OR8U1, OR8U3
Column: 41416_2024_2881_MOESM1_ESM.pdf-409-OR5P2

Genes (12): ORC1, OSBPL6, OSBPL7, OTOGL, OTOR, OVCH2, OVGP1, OXA1L, P2RY2, P2RY4, PAF1, PAK1IP1
Column: 41416_2024_2881_MOESM1_ESM.pdf-410-OR9G4

Genes (12): PALM3, PAPLN, PARD3B, PARP14, PARP4, PBXIP1, PCDHA1, PCDHA3, PCDHA4, PCDHA5, PCDHA8, PCDHGA2
Column: 41416_2024_2881_MOESM1_ESM.pdf-411-PAK6

Genes (11): CFAP221, PCK1, PCLO, PCM1, PCNT, PCNX2, PCNX3, PCSK4, PDE3A, PDE6C, PDIA2
Column: 41416_2024_2881_MOESM1_ESM.pdf-412-PCDHGA3

Genes (12): PDZD7, PDZRN3, PGAM4, PGLYRP3, PGM1, PGM3, PHC1, PHLPP2, PIAS4, PIBF1, PIEZO1, PIEZO2
Column: 41416_2024_2881_MOESM1_ESM.pdf-413-PDZD3

Genes (12): PIK3AP1, PIK3C2G, PINK1, PITPNM1, PITRM1, PITX1, PIWIL1, PIWIL3, PKD1, PKD1L2, PKD1L3, PKD2
Column: 41416_2024_2881_MOESM1_ESM.pdf-414-PIGQ

Genes (12): PKHD1L1, PLA2G2E, PLA2G4C, PLAUR, PLB1, PLCG1, PLCZ1, PLD2, PLEKHG2, PLEKHM2, PLIN4, PLXNB2
Column: 41416_2024_2881_MOESM1_ESM.pdf-415-PKDREJ

Genes (12): PMAIP1, PML, PMPCB, PNO1, PNPLA5, PNPLA8, PNPT1, POC5, PODXL, POLE4, POLI, POLN
Column: 41416_2024_2881_MOESM1_ESM.pdf-416-PLXND1

Genes (11): PLPP6, POM121, POM121L2, POTEG, PPAN-P2RY11, PPFIA4, PPIG, PPM1B, PPM1J, PPP1R26, PPP1R36
Column: 41416_2024_2881_MOESM1_ESM.pdf-417-POLR3A

Genes (12): PPP2R3A, PPP6R2, PRAC2, PRAMEF11, PRCD, PRCP, PRDM14, PRDM15, PRF1, PRG4, PRKDC, PRM3
Column: 41416_2024_2881_MOESM1_ESM.pdf-418-PPP1R9A

Genes (12): PROB1, PROKR1, PRR14L, PRR15, PRRT4, PRSS48, PSAPL1, PSCA, PSG3, PSG4, PSMA6, PSME4
Column: 41416_2024_2881_MOESM1_ESM.pdf-419-PRNP

Genes (10): DISP3, PTCHD3, PTGFRN, PTH1R, PTK7, PTPN21, PTPRB, PTPRQ, PTPRZ1, PVRIG
Column: 41416_2024_2881_MOESM1_ESM.pdf-420-PSORS1C1

Genes (12): PXT1, PYCR3, PYY, PZP, QRFPR, QRSL1, QSOX2, R3HDML, RAB6C, RAD9A, RAET1E, RAET1L
Column: 41416_2024_2881_MOESM1_ESM.pdf-421-PXDNL

Genes (12): RANBP9, RASA4B, RASSF4, RBAK-RBAKDN, RBM11, RBM44, RBMS1, RDH8, RENBP, RFPL4A, RFX1, RFX7
Column: 41416_2024_2881_MOESM1_ESM.pdf-422-RAG1

Genes (12): RGMA, RGS11, RHOT2, RICTOR, RIMS2, RIN2, RIN3, RINL, RIOK2, RLF, RMDN3, RNF103
Column: 41416_2024_2881_MOESM1_ESM.pdf-423-RGL3

Genes (8): RNF224, RNF34, RNF43, ROR2, RORC, RP1, RP1L1, RP2
Column: 41416_2024_2881_MOESM1_ESM.pdf-425-RNF213

Genes (10): RPL7, RPS6KB2, RRBP1, RREB1, RRP12, RSPH10B, RSPH4A, RTBDN, RTKN2, RTP1
Column: 41416_2024_2881_MOESM1_ESM.pdf-426-RPL13

Genes (12): RTP4, RUNX1T1, SAAL1, SALL4, SAMD9, SBF2, SCAI, SCARB1, SCEL, SCFD2, SCN5A, SCRIB
Column: 41416_2024_2881_MOESM1_ESM.pdf-427-RTP2

Genes (9): SEC23IP, SECISBP2L, SEH1L, SELENBP1, SELENOO, SELL, SELP, SEPTIN9, SERINC2
Column: 41416_2024_2881_MOESM1_ESM.pdf-429-SDCBP2

Genes (11): SERPINA6, SERPINA9, SERPINB11, SERPINB3, SETD5, SFI1, SFR1, SFTPA2, SFTPC, SGO2, SGSH
Column: 41416_2024_2881_MOESM1_ESM.pdf-430-SERPINA1

Genes (12): SH3PXD2B, SHANK3, SHARPIN, SHCBP1L, SIGIRR, SIGLEC11, SIGLEC16, SIGLEC5, SIGLEC9, SIPA1L2, SIRPB1, SKA3
Column: 41416_2024_2881_MOESM1_ESM.pdf-431-SH2B2

Genes (8): SLC22A15, SLC24A3, SLC25A41, SLC26A2, SLC26A7, SLC26A8, SLC27A6, SLC2A14
Column: 41416_2024_2881_MOESM1_ESM.pdf-433-SLC22A1

Genes (10): SLC35G4, SLC35G6, SLC37A1, SLC39A12, SLC39A13, SLC44A4, SLC6A18, SLC6A5, SLC7A10, SLC9C1
Column: 41416_2024_2881_MOESM1_ESM.pdf-435-SLC34A1

Genes (11): SLCO5A1, SLFN11, SLFN14, SLFNL1, SLIT1, SMARCA2, SMCO3, SMG6, SMTN, SMTNL2, SNCG
Column: 41416_2024_2881_MOESM1_ESM.pdf-436-SLCO4C1

Genes (11): SNRNP48, SNX21, SNX29, SOAT2, SOCS7, SORBS3, SORCS2, SP110, SP140L, SP3, SPANXN2
Column: 41416_2024_2881_MOESM1_ESM.pdf-437-SNED1

Genes (12): SPATA16, SPATA19, SPATA2L, SPATA31A6, SPATA4, SPATA7, SPCS1, SPEF2, SPEG, SPINK5, SPON2, SPPL2C
Column: 41416_2024_2881_MOESM1_ESM.pdf-438-SPATA1

Genes (9): SRFBP1, SRGAP1, SRPX, SSH2, SSX7, STAB1, STAG3, STEAP1B, STEAP2
Column: 41416_2024_2881_MOESM1_ESM.pdf-439-SPZ1

Genes (5): STK32C, STK36, STK40, STPG1, STRC
Column: 41416_2024_2881_MOESM1_ESM.pdf-440-STK31

Genes (6): SULF2, SULT1C3, SUN1, SUSD1, SUSD3, SV2C
Column: 41416_2024_2881_MOESM1_ESM.pdf-441-STXBP2

Genes (12): SWT1, SYNE2, SYNRG, SYT14, SYT16, SYT8, SYTL2, TACC1, TACC2, TAF1L, TAF2, TARBP1
Column: 41416_2024_2881_MOESM1_ESM.pdf-442-SVEP1

Genes (12): ELOA2, TAS1R2, TAS2R20, TAS2R41, TAS2R46, TAT, TAX1BP1, TBC1D10C, TBC1D25, TBC1D32, TBL3, TBPL2
Column: 41416_2024_2881_MOESM1_ESM.pdf-443-TARP

Genes (12): TCIRG1, TCOF1, TCP11, TCP11X2, TDRD3, TECPR1, TEK, TELO2, TENM2, TEP1, TNS2, TRA
Column: 41416_2024_2881_MOESM1_ESM.pdf-444-TCHH

Genes (8): TEX19, TEX264, TFB2M, TFEB, TGIF1, TGM3, TGM4, TH
Column: 41416_2024_2881_MOESM1_ESM.pdf-446-TEX15

Genes (12): THSD7B, TJP3, TKTL2, TLR7, TLR9, TM6SF1, TM9SF4, TMC3, TMC4, TMC6, TMEM100, TMEM106C
Column: 41416_2024_2881_MOESM1_ESM.pdf-447-THAP9

Genes (11): RXYLT1, TMEM171, TMEM175, TMEM176B, TMEM179, TMEM52, TMEM79, TMPRSS11A, TMPRSS12, TMX4, TNC
Column: 41416_2024_2881_MOESM1_ESM.pdf-448-TMEM132C

Genes (12): TNFRSF14, TNIP1, TNK2, TNS1, TNXB, TONSL, TOP3B, TOR1A, TP53BP1, TPO, TPRN, TPRX1
Column: 41416_2024_2881_MOESM1_ESM.pdf-449-TNFRSF11A

Genes (11): TPSG1, TRAP1, TRAPPC13, TRAPPC8, TREH, TRIL, TRIM15, TRIM40, TRIM51, TRIM60, TRIM65
Column: 41416_2024_2881_MOESM1_ESM.pdf-450-TPSAB1

Genes (12): CFAP46, SKIC3, TSNARE1, TSPAN10, TSPAN7, TSPYL1, TSSC4, TTBK2, TTC21B, TTC22, TTC27, TTC3
Column: 41416_2024_2881_MOESM1_ESM.pdf-455-TSKU

Genes (8): TUBGCP6, TXLNG, TXNRD2, TYMP, UBASH3A, UBE2O, UBOX5, UCN3
Column: 41416_2024_2881_MOESM1_ESM.pdf-458-TUBD1

Genes (12): UGT1A7, UGT2A1, UHRF1, UIMC1, ULBP3, ULK4, UNC13D, USH2A, USP1, USP17L2, USP26, USP45
Column: 41416_2024_2881_MOESM1_ESM.pdf-459-UEVLD

Genes (11): UTP14C, VARS1, VARS2, VDR, VPS13B, VPS33B, VPS8, VRTN, VWA3A, VWA5B1, VWC2
Column: 41416_2024_2881_MOESM1_ESM.pdf-460-USP8

Genes (12): CFAP251, DNAAF10, DNAI4, RCC1L, WBP2NL, WDFY3, WDFY4, WDR13, WDR17, WDR72, WDR81, WDR90
Column: 41416_2024_2881_MOESM1_ESM.pdf-461-VWF

Genes (12): WFDC8, WFS1, WNK1, WRN, WWC2, XIAP, XIRP1, XRCC3, XYLT2, YARS2, YES1, YTHDC2
Column: 41416_2024_2881_MOESM1_ESM.pdf-462-WDR93

Genes (12): RTL3, RTL4, TUT4, TUT7, ZAN, ZBTB16, ZBTB20, ZBTB21, ZBTB22, ZC3H7A, ZC3HAV1, ZC3HAV1L
Column: 41416_2024_2881_MOESM1_ESM.pdf-463-Z77830

Genes (8): ZFR2, ZHX3, ZKSCAN7, ZMIZ1, ZNF117, ZNF133, ZNF142, ZNF160
Column: 41416_2024_2881_MOESM1_ESM.pdf-466-ZFHX3

Genes (11): ZNF214, ZNF215, ZNF222, ZNF223, ZNF25, ZNF254, ZNF268, ZNF284, ZNF317, ZNF318, ZNF33A
Column: 41416_2024_2881_MOESM1_ESM.pdf-467-ZNF212

Genes (8): ZNF454, ZNF469, ZNF479, ZNF488, ZNF497, ZNF512B, ZNF517, ZNF57
Column: 41416_2024_2881_MOESM1_ESM.pdf-470-ZNF443

Genes (12): ZNF578, ZNF589, ZNF600, ZNF606, ZNF614, ZNF615, ZNF630, ZNF638, ZNF646, ZNF664, ZNF669, ZNF676
Column: 41416_2024_2881_MOESM1_ESM.pdf-471-ZNF577

Genes (9): ZNF735, ZNF749, ZNF761, ZNF778, ZNF799, ZNF804B, ZNF808, ZNF831, ZNF841
Column: 41416_2024_2881_MOESM1_ESM.pdf-473-ZNF728

Genes (12): ZNF860, ZNF862, ZNF878, ZNF92, ZNF93, ZNF98, ZNF99, ZNRF4, ZP3, ZSCAN29, ZSWIM3, ZUP1
Column: 41416_2024_2881_MOESM1_ESM.pdf-474-ZNF844

Paper: PMC11589140
